Paper: PMC11657217
Source: Rummagene, which extracts columns of genes from supplementary tables. Genes are given as human symbols even where the study used another organism, and not in the table's order.

Column: 13071_2024_6546_MOESM1_ESM.docx-0-Site_ID
Genes (10): RPS27, RPS13, PSMD1, RPS18, RPS29, RPS21, RPS19, RPS16, RPS20, RPS24

Column: 13071_2024_6546_MOESM1_ESM.docx-1-Site_ID
Genes (5): RPS20, RPS13, RPS21, RPS18, RPS27
